Gene lists read by software from the paper's tables and supplementary files (Rummagene). Names were converted to human gene symbols, whatever the organism studied; row order is not kept.

Genes (18): BAK1, GCLC, HS3ST1, ITGA3, PRKAR2B, EML1, IFNGR1, AGR2, SLC2A1, PLXND1, TFPI, CD9, JARID2, SERPINB1, COPZ2, CRLF1, NFKB2, INPP4B
Column: 41467_2021_23379_MOESM12_ESM.xlsx-Sheet1-Unnamed_1
Caption: < 0.05, FDR (padj) value < 0.05) (Fig. 6c; Supplementary Fig. 11a–d; Supplementary Data **8**)  Supplementary Data 8

Genes (18): ETV1, JAG1, SLC25A13, HGF, SATB2, AK1, VIM, FGFR2, HIP1, TIMP2, RPS6KA1, CRYAB, SERPINE1, PDK2, SYNGR2, IFNGR1, CAMSAP3, MAP7
Column: 41467_2021_23379_MOESM12_ESM.xlsx-Sheet1-Unnamed_2
Caption: < 0.05, FDR (padj) value < 0.05) (Fig. 6c; Supplementary Fig. 11a–d; Supplementary Data **8**)  Supplementary Data 8

Genes (20): IRF6, FOXA1, IL20RA, TIMP2, BMPR1B, BAK1, SERPINE1, FERMT1, MAP1LC3A, DTX4, VCAN, ZBTB16, OPN1SW, TIAM1, TSPAN13, GALK1, MED24, FGFR3, PRKCZ, RHBDF2
Column: 41467_2021_23379_MOESM12_ESM.xlsx-Sheet1-Unnamed_3
Caption: < 0.05, FDR (padj) value < 0.05) (Fig. 6c; Supplementary Fig. 11a–d; Supplementary Data **8**)  Supplementary Data 8

Genes (21): HGF, RNF43, FAP, ITGA8, ANKH, PLCE1, PERP, CCL7, NPM2, TPD52L1, DNM1, EML1, MAPK13, FGFR2, SLC16A6, VCAN, ZBTB16, CCND2, ENG, PPARGC1A, MYD88
Column: 41467_2021_23379_MOESM12_ESM.xlsx-Sheet1-Unnamed_4
Caption: < 0.05, FDR (padj) value < 0.05) (Fig. 6c; Supplementary Fig. 11a–d; Supplementary Data **8**)  Supplementary Data 8

Genes (21): LAMA1, SFN, SLC2A1, DBI, TIAM1, MYL9, MMD, FERMT1, BAG2, NFKB1, PTGFR, CHD7, FGFR1, NET1, PERP, ACVRL1, BAK1, PTK2, TBX2, NHERF1, GALK1
Column: 41467_2021_23379_MOESM12_ESM.xlsx-Sheet1-Unnamed_5
Caption: < 0.05, FDR (padj) value < 0.05) (Fig. 6c; Supplementary Fig. 11a–d; Supplementary Data **8**)  Supplementary Data 8

Genes (19): SERPINE1, FAP, LAMA1, DHRS3, GALE, KLF7, EDN2, ENG, FGFR3, EHD1, VAMP8, AR, FOXA1, CPE, NFKB1, MME, MYD88, REPS2, NEK6
Column: 41467_2021_23379_MOESM12_ESM.xlsx-Sheet1-Unnamed_6
Caption: < 0.05, FDR (padj) value < 0.05) (Fig. 6c; Supplementary Fig. 11a–d; Supplementary Data **8**)  Supplementary Data 8

Genes (19): TUBA4A, IL23A, FGFR1, WNT5B, AEBP1, TNFAIP3, A2M, CSF1, TSPAN1, KRT8, RBBP8, CNGA1, COL5A1, SERPINE1, PPARGC1A, BMPR1B, SOCS5, IFT172, CCND2
Column: 41467_2021_23379_MOESM12_ESM.xlsx-Sheet1-Unnamed_7
Caption: < 0.05, FDR (padj) value < 0.05) (Fig. 6c; Supplementary Fig. 11a–d; Supplementary Data **8**)  Supplementary Data 8

Genes (17): SERPINE1, GPR87, ECM2, CLSTN3, LTBP2, CSF1, APH1B, KRT19, NHERF1, MDFI, RHBDF2, SRC, TNNT2, TNFAIP3, MUC1, MAP1B, DUSP1
Column: 41467_2021_23379_MOESM12_ESM.xlsx-Sheet1-Unnamed_8
Caption: < 0.05, FDR (padj) value < 0.05) (Fig. 6c; Supplementary Fig. 11a–d; Supplementary Data **8**)  Supplementary Data 8

Genes (13): CASP6, KLF9, MX1, TIMP4, TNNI1, MAP7, CXCL12, SPRY4, TPD52L1, TMPRSS2, EDN2, TNFAIP3, FMOD
Column: 41467_2021_23379_MOESM12_ESM.xlsx-Sheet1-Unnamed_9
Caption: < 0.05, FDR (padj) value < 0.05) (Fig. 6c; Supplementary Fig. 11a–d; Supplementary Data **8**)  Supplementary Data 8

Genes (16): KRT19, GPRC5C, ENPP1, ACTA2, ALDH1A3, PKD2, COL5A1, CCND2, EMILIN1, NHERF1, CTSF, DUSP1, PFKFB1, KAZALD1, KREMEN2, DYSF
Column: 41467_2021_23379_MOESM12_ESM.xlsx-Sheet1-Unnamed_10
Caption: < 0.05, FDR (padj) value < 0.05) (Fig. 6c; Supplementary Fig. 11a–d; Supplementary Data **8**)  Supplementary Data 8

Genes (15): CCND2, CCNG2, DLK2, LDLR, PMP22, KRT15, SHROOM3, BMPR1B, GNG11, SH3BGRL2, TPD52L1, SFN, DKK2, STC1, WNT5B
Column: 41467_2021_23379_MOESM12_ESM.xlsx-Sheet1-Unnamed_11
Caption: < 0.05, FDR (padj) value < 0.05) (Fig. 6c; Supplementary Fig. 11a–d; Supplementary Data **8**)  Supplementary Data 8

Genes (14): BAIAP2, PERP, TNFAIP3, CASP6, DTX3, DLK2, ACVRL1, LTBP2, PGM2, KIF21A, FZD7, GFPT2, PNP, NEK6
Column: 41467_2021_23379_MOESM12_ESM.xlsx-Sheet1-Unnamed_12
Caption: < 0.05, FDR (padj) value < 0.05) (Fig. 6c; Supplementary Fig. 11a–d; Supplementary Data **8**)  Supplementary Data 8

Genes (13): TGFB1I1, ANO1, TNFAIP3, JAG2, SYNPO, SDC2, TIAM1, PRAF2, PRKCA, NUPR1, VPS4B, KLF10, FMOD
Column: 41467_2021_23379_MOESM12_ESM.xlsx-Sheet1-Unnamed_13
Caption: < 0.05, FDR (padj) value < 0.05) (Fig. 6c; Supplementary Fig. 11a–d; Supplementary Data **8**)  Supplementary Data 8

Genes (14): REEP4, TICAM1, FZD1, RCAN1, SPTBN2, TPST1, LRRC17, MAP7, WNT7A, DUSP1, CALU, STC1, F2R, HES4
Column: 41467_2021_23379_MOESM12_ESM.xlsx-Sheet1-Unnamed_14
Caption: < 0.05, FDR (padj) value < 0.05) (Fig. 6c; Supplementary Fig. 11a–d; Supplementary Data **8**)  Supplementary Data 8

Genes (12): RAP2B, LOXL1, KLF10, VANGL2, EFNA1, NKAPL, HIP1, CHST2, TUBA4A, ADORA2B, DCLK2, ANKH
Column: 41467_2021_23379_MOESM12_ESM.xlsx-Sheet1-Unnamed_15
Caption: < 0.05, FDR (padj) value < 0.05) (Fig. 6c; Supplementary Fig. 11a–d; Supplementary Data **8**)  Supplementary Data 8

Genes (14): LY96, EDA2R, ZNF804A, F11R, PGM2, FOXA1, JUNB, CHST2, JAG2, ALOX12B, COL5A1, MMP28, ARRDC1, ZEB2
Column: 41467_2021_23379_MOESM12_ESM.xlsx-Sheet1-Unnamed_16
Caption: < 0.05, FDR (padj) value < 0.05) (Fig. 6c; Supplementary Fig. 11a–d; Supplementary Data **8**)  Supplementary Data 8

Genes (14): TPPP, DCC, SOX7, NRARP, RPS27L, COL5A1, WNT4, TACC2, GLIPR1, BMPR1B, SDC2, B3GNT3, FOSL1, WNT7A
Column: 41467_2021_23379_MOESM12_ESM.xlsx-Sheet1-Unnamed_17
Caption: < 0.05, FDR (padj) value < 0.05) (Fig. 6c; Supplementary Fig. 11a–d; Supplementary Data **8**)  Supplementary Data 8

Genes (14): MSC, MT1E, AGRN, NPNT, MCC, JUP, TUBAL3, HECW2, LAMA5, UPK3B, S1PR3, THY1, PRKCA, S100A4
Column: 41467_2021_23379_MOESM12_ESM.xlsx-Sheet1-Unnamed_18
Caption: < 0.05, FDR (padj) value < 0.05) (Fig. 6c; Supplementary Fig. 11a–d; Supplementary Data **8**)  Supplementary Data 8

Genes (11): CSF1, ALDH1A3, GM2A, PTK2, JUP, LY96, RCC2, ADORA2B, PRDM5, VCAM1, F12
Column: 41467_2021_23379_MOESM12_ESM.xlsx-Sheet1-Unnamed_19
Caption: < 0.05, FDR (padj) value < 0.05) (Fig. 6c; Supplementary Fig. 11a–d; Supplementary Data **8**)  Supplementary Data 8

Genes (10): RP1L1, CHST2, IL6R, CTNNBIP1, LRG1, CCNG2, EMILIN1, SGCD, YRDC, ADA
Column: 41467_2021_23379_MOESM12_ESM.xlsx-Sheet1-Unnamed_20
Caption: < 0.05, FDR (padj) value < 0.05) (Fig. 6c; Supplementary Fig. 11a–d; Supplementary Data **8**)  Supplementary Data 8

Genes (11): BGN, NOG, DNAH2, BCL9L, ZNF385A, LAMB3, SERPINB5, TMEM158, SNTB1, TOM1L1, MFGE8
Column: 41467_2021_23379_MOESM12_ESM.xlsx-Sheet1-Unnamed_21
Caption: < 0.05, FDR (padj) value < 0.05) (Fig. 6c; Supplementary Fig. 11a–d; Supplementary Data **8**)  Supplementary Data 8

Genes (8): LRRK2, SRC, FAM110C, TGFB1I1, S100A4, PRKCA, EFEMP2, WNT4
Column: 41467_2021_23379_MOESM12_ESM.xlsx-Sheet1-Unnamed_22
Caption: < 0.05, FDR (padj) value < 0.05) (Fig. 6c; Supplementary Fig. 11a–d; Supplementary Data **8**)  Supplementary Data 8

Genes (6): VEPH1, AR, ADAMTS5, GAS1, NPM2, SULF2
Column: 41467_2021_23379_MOESM12_ESM.xlsx-Sheet1-Unnamed_23
Caption: < 0.05, FDR (padj) value < 0.05) (Fig. 6c; Supplementary Fig. 11a–d; Supplementary Data **8**)  Supplementary Data 8

Genes (6): SMURF1, SRC, BRSK1, WNT7A, KRT8, BGN
Column: 41467_2021_23379_MOESM12_ESM.xlsx-Sheet1-Unnamed_24
Caption: < 0.05, FDR (padj) value < 0.05) (Fig. 6c; Supplementary Fig. 11a–d; Supplementary Data **8**)  Supplementary Data 8

Genes (5): ZNF385A, DACT3, NTM, SFN, MMP16
Column: 41467_2021_23379_MOESM12_ESM.xlsx-Sheet1-Unnamed_25
Caption: < 0.05, FDR (padj) value < 0.05) (Fig. 6c; Supplementary Fig. 11a–d; Supplementary Data **8**)  Supplementary Data 8

Genes (5): THBS2, LRP5, NRARP, TIMP4, NUPR1
Column: 41467_2021_23379_MOESM12_ESM.xlsx-Sheet1-Unnamed_26
Caption: < 0.05, FDR (padj) value < 0.05) (Fig. 6c; Supplementary Fig. 11a–d; Supplementary Data **8**)  Supplementary Data 8

Genes (5): COL4A1, COLEC12, FAM107A, MAGED1, CTNND1
Column: 41467_2021_23379_MOESM12_ESM.xlsx-Sheet1-Unnamed_27
Caption: < 0.05, FDR (padj) value < 0.05) (Fig. 6c; Supplementary Fig. 11a–d; Supplementary Data **8**)  Supplementary Data 8

Genes (5): LGR4, REEP4, ADAMTS4, NOG, TPM2
Column: 41467_2021_23379_MOESM12_ESM.xlsx-Sheet1-Unnamed_28
Caption: < 0.05, FDR (padj) value < 0.05) (Fig. 6c; Supplementary Fig. 11a–d; Supplementary Data **8**)  Supplementary Data 8

Genes (2122): THOC6, ADGRE5, EXOC6, HDC, EED, ZFHX4, MICA, ZNF641, PRKCE, ERBB4, NAA10, ZNF208, GINM1, UBE4B, AKAP5, TRAIP, MISP3, GRIN2B, DCTN1, HBD, CPLANE1, LDHB, LTBP2, MATN3, KCNH7, SCN7A, KRT38, HNRNPCL2, PXK, XKR4, NBPF12, NLN, MTERF3, OTC, GUCY1A2, HAUS4, TUBB8, WRAP53, BID, EGFR, FURIN, C17orf107, GREB1, SMCP, DNAAF1, SI, SFTPA1, RBSN, EOMES, EPPK1, PHKA2, AKAP7, RIMOC1, TAF1, ASTE1, GPM6A, MICAL2, KIF13A, KAT2A, RGS7, TFPT, MSH2, EVPL, ZNF676, NOTCH4, GDE1, CCDC6, CDH4, GCC2, P2RX2, TACC2, POLN, GPR37, H2BC15, PIKFYVE, CLCN2, RTN1, TENM3, CNOT12, ATM, NR4A1, GNB4, SORBS1, GALNT8, ZEB2, BIRC6, KRT14, VIRMA, DNAH6, SFRP4, GYPB, PRAME, MTO1, NES, UBXN10, NOTCH2, FGD6, PCDHGB1, HLTF, ATP1A1, KRTAP10-4, SLC7A14, LUC7L3, PITX2, ANKRD30B, MCTP2, BBS5, JMJD1C, TMEM144, PHC3, RPS20, OR4B1, KDM3B, NPAS3, LRRC9, WWC3, EIF2B3, SLC27A4, CPSF6, FOXE1, ETV6, DCP1A, NIPBL, AARS1, DCAF1, RPL10, PLA2G2A, PKD1, CACNA1H, ARAF, ANO10, PLXNA4, PUM1, KRT18, VWF, SLC24A2, QRICH2, PDS5B, HSD17B4, ADCY8, PRAMEF17, VWA5A, STAB1, ZNF530, CACNA1F, PFKL, COL4A4, COL6A6, USH2A, KRT85, CYFIP1, ADAMTS19, SPATS2L, DHTKD1, NRF1, NR2F2, DMD, TGM1, AGGF1, ILK, ARID1B, BPGM, TIPIN, CARD14, TPR, SLC25A41, ZNF675, ATG12, WSCD2, CD70, PRG2, TGM6, FBXL16, APOB, SYNM, MAP4K3, MYRIP, ABCA2, QNG1, ZNF736, CES1, STRC, MT-ND4, TENM4, ZFP90, CRIPT, LHX1, CARD6, ASS1, RNF103, CORO2B, DLGAP3, SFPQ, TRAF3IP2, MAML2, SMARCAL1, ESRP1, P2RX7, ACTR5, MROH5, BMP2K, RIPK2, RNPC3, LILRA2, NEK11, ACTRT2, SCUBE3, RGL1, ZC3H6, DDB1, PEX1, MYH15, KCNK1, DOCK4, TDRD15, LRP6, GRK5, SNRPC, CD6, XPA, MYEF2, ZNF519, NUCB2, AFF4, VPS36, RAB11FIP5, AP5M1, MYF6, GRHL1, UNC13A, GALK2, PRMT3, MGA, ZFP64, ACSM3, TIMCC, IRAG1, CCDC183, NFKBIA, LIPA, DSCAM, BTN3A3, CARMIL1, KIRREL2, WASHC5, FASTKD5, C2CD2L, ATXN1, CD2AP, PTPRT, PLXNC1, KIAA0319, NCAPG, MEX3D, BAZ2A, DRC1, PLA2G1B, DNMT3A, EMC2, HERC2, SLC22A5, RNF20, PASD1, TMEM59, PAK2, FAT1, DNMT1, SLAMF1, COLEC10, TMEM43, COL5A2, ACVR1C, EP300, OR10G2, TESMIN, PITPNM1, ANO5, GZMK, FUT6, GANAB, ATF7IP, NACAD, REG1B, HTR3D, YLPM1, IQUB, AURKC, LACTB, TLL1, ZNF443, ANLN, LRRC14, MAK, FRYL, SOX13, PCDH15, OR4A47, ZNF609, CBX5, ERVW-1, IRAG2, PRPF40B, EXOC8, KRTAP16-1, DRC9, MLC1, RPL11, DCC, PIEZO2, PDXDC1, ABCB11, OR52A1, COL11A2, ATP8B3, SPRY2, SPC25, SLC16A7, NUP98, IFNAR2, CR1L, RHNO1, FHAD1, SSTR5, RLBP1, FREM2, AKAP9, PHF3, LAMC1, RUFY1, NLRP11, YME1L1, NPAP1, GSR, GK2, BMP7, FSCN3, CDH8, EXT2, STAT5B, MUC17, MED12L, CEP126, TMOD3, HEATR1, WASL, S100A1, DPY19L1, STC1, LRRN1, KRTAP4-9, SVOP, ALPK1, FAT3, LAMB1, DLEC1, TBC1D3E, NFAT5, CBLN2, TDRD1, NCAM2, CHIA, ZSWIM5, STARD13, ZNF225, TRAM1L1, TNS1, PRRC2C, GSDMD, FN1, C4BPB, ADGRB3, IGSF8, IER5L, NALF1, BRCA2, DBP, H1-2, LNPEP, MYH8, ZNF551, PCDHGA2, SLC25A3, RAPGEF2, KLHDC7B, ANGPTL8, RRP1B, ZNF717, GOLGA6L9, RGS5, LOC102724197, ZNF214, FGG, VCF2, ZFC3H1, FGFR1, WDPCP, TRMT6, PRAMEF9, PARD3, PTCH1, ALG9, PRSS48, WDR4, DNAH12, WDR47, SPTY2D1, SLITRK2, C11orf71, PAF1, EDEM3, CACNA1E, MT-ND3, ICAM5, SMAD2, ZMYM2, TPP2, SF3B2, BLTP3B, RPAP1, MPHOSPH9, POLR2A, MS4A7, MYPN, MYO5A, ZNF112, ASL, RECQL4, DUXB, CMAS, CNTN4, HHAT, MMGT1, TJP1, EXOC3, PAX5, BUB1B, ITPR3, CFTR, RNF220, SORCS1, RAB7A, TRPS1, SHC2, MT-CYB, MT-ND1, EIF6, PCDHA13, NLRP14, LRRC10, MKI67, PAPPA2, ABCC9, FOXC1, ZFHX3, TBC1D21, ZMIZ2, WLS, RUNX3, PDXK, SPHKAP, BAP1, GOLGA6L10, CAMSAP2, ZCCHC4, SPMIP9, ZNF711, CUBN, PIP4K2B, STK38, KIF20B, COL14A1, TRIM51, AP1S3, OBP2B, RC3H1, IFT81, GCLC, NPFFR1, AVPI1, OR5H1, TNP1, ABCA7, ZNF3, FAM135B, ANKH, TBL1XR1, CCDC170, CAVIN1, STARD8, COX19, PLEKHA8, TMEM67, RYR1, BLTP2, RAD1, EPM2A, P2RX4, DLGAP2, AKR7A2, PKHD1, NEK8, ZGRF1, MRC1, PCDHGA6, SLCO3A1, GRPEL2, NUTM1, ZNF493, USP9Y, CGAS, ZNF705G, MDH1B, SEC16A, ARHGEF17, FAM90A23, KMT5A, PARP4, EPHB3, PLEKHM3, POFUT4, TNNI3K, DTNB, ABCF2, GMPPA, MUC3A, TRAF3, SYT4, DNAJC5G, PHF14, DIS3L2, CRACR2B, VPREB1, CPEB4, FBN1, OR2L8, FAM13B, IMMT, FNDC3B, SAV1, KIF6, ITIH5, TMEM187, PDE8B, DSG3, CDH23, NRK, RAP2B, PC, IGFBPL1, OR8S1, SALL4, ABAT, NOMO1, DOCK1, TM7SF3, OR5B3, PCDHB9, ADGRL2, ANKRD12, NAAA, VWA5B2, HOOK2, PPFIBP1, ODF2, ELFN2, TMEM63A, TG, PTH2R, SMYD2, CFAP61, SYNE2, SCAF1, ANK2, PLOD3, RPL31, COG6, LRP12, AFF1, GZMH, CLVS2, SPOCK3, KLF5, PRB4, SNRNP27, PDE3B, FZD6, BARX1, SH3YL1, IQGAP3, MMRN1, NFE2L3, HTATIP2, SPP1, RPF2, MOGS, ARHGAP24, PTPRM, GTF2H4, MCM10, NAV3, IRF4, C1D, ARHGAP6, TAF1L, VPS50, MRPL1, NUB1, SOBP, KCTD1, C6orf163, SRP54, SEMA5A, TNS3, AMPD3, TBC1D8, BTBD1, NPAT, TENT5B, BLTP1, F13B, USP13, NCKAP5, SOS1, SLC4A5, RABGAP1, ADNP2, THEM5, ZNF285, SLC9A8, KIAA0825, ADAMTSL5, MAU2, PLA2R1, DISP1, IQGAP1, PLCB3, PRLR, MOB1A, KANK1, MAP4, FCHSD2, GALT, PCDHGA8, COL17A1, RADX, DUOX1, FAM8A1, ACD, DOCK2, GAR1, PRDM6, CSF2RA, METTL4, WEE1, MYOM2, TRIOBP, OR2W3, ANO4, ITGB8, ANKAR, PTPRG, FBXO28, GPR146, TMF1, CRISPLD1, CACNA1S, MANBA, MAL2, CYP20A1, DCBLD1, HLA-DQA2, KLF9, NUFIP2, ICE2, TRAF2, GPKOW, CYLD, LUZP1, CCNB1, TAS2R45, CROCC, RBM39, RBMXL1, LCT, SLC27A2, MARS1, OPN5, DYRK4, IFT122, MALRD1, PJA2, IFT70A, PCDHGA12, RNF145, C6, RGCC, VPS52, LMOD2, LIPH, SKOR2, TRIP12, SPTA1, KIF4B, NOSIP, USP20, IFIH1, KIF9, SASH1, LAPTM4A, TPSD1, ALMS1, PER2, PCNT, PRAMEF18, STK11IP, NANOG, CYP2B6, GUF1, ZNF17, RTF1, DEK, SLC14A1, CFAP54, RCBTB1, PIBF1, INTS6, NLRC5, PDGFD, TLR3, PSTK, NKTR, PLIN1, SARDH, ZNF749, DHX57, UIMC1, PLK3, CNOT10, PROSER1, ZKSCAN4, NLRP12, RLF, TAS2R19, KRTAP1-3, BICD1, GRAMD1B, CFAP97, ZNF692, TYW1, CDK11B, EPN2, NECTIN3, MECOM, BTK, ERCC8, SYNRG, RPE65, CSPP1, RELCH, MYO3B, BHLHE40, KLRC2, KNL1, NRIP1, KLHL2, ZNF432, GOLGA8F, COL4A3, GLS2, VAV2, CRIPTO, CTAGE8, DNAH1, B4GALT6, RPS6KB2, COXFA4L3, TBCCD1, GALNT7, MOB3A, CSTF2T, A2ML1, APOOL, LAMA5, SPTAN1, VPS41, POGLUT3, SULF1, MUSK, MOB3C, HSP90B1, FIGNL1, NCOA2, CEP152, OR4M1, CCNE1, HNRNPCL1, COA4, HMGN1, PFN4, MYO3A, CLK1, NCOR2, EFCAB14, ALPK2, PEG10, NOL9, AGBL4, PHLPP2, MAPKAPK2, MMP8, UNC5C, MRGPRX1, SENP5, TCF4, PLA2G4A, DST, ERBB3, TSEN54, VSIG10L, HSP90AA1, OR8H3, SERPINB6, LRP2, LYST, STK40, OR5AP2, GBF1, KIF1A, SERPINB12, SETX, ARFGAP3, LY75, MED12, SIGLEC12, FASN, ZNF723, DMXL2, ANKRD26, DICER1, PCDHGA3, RALGPS2, PRIM1, CCL3L1, SRPRA, CARTPT, HDAC5, NSD3, DDX59, SNAI2, ESPL1, ZNF181, HECTD3, MAN2B1, BCAT1, AZIN1, GYG1, PRPS2, LRRTM3, FFAR1, SYNPO2, MMP19, NUTM2G, OSBP2, MARK3, ZNG1E, MTOR, MYO19, CLDN14, CHRNA1, BTAF1, PTK2, TEX15, EMSY, LTK, LTBP1, CD52, TEX26, GALNTL5, KRAS, LILRB2, NSMAF, TMCC2, MMACHC, ARHGAP9, GRIA3, SLIT3, SEC23A, HESX1, CYP21A2, PCNX1, ASAP1, AHNAK, FANCB, HNRNPAB, ZNF217, DDX6, AKR1C8, COL7A1, BUB1, TMC8, ACP3, IVL, KRT8, ERP44, USP17L7, OR6C74, TRIM49C, IL10RB, MRPL49, HPSE2, EIF3G, TGFBR2, ALPG, PDK3, ULK2, UTP14A, PPARGC1A, OBSCN, XRN1, UBR4, SLC9A6, CCN1, ZNF816, PDE4D, OSBPL10, KIF15, DGKI, SPDYE6, RHOBTB3, CSNK1E, PCDHA6, RPGRIP1L, PDE1A, YBEY, PIP5K1B, OR5AK2, DHX9, AGMAT, PDPR, KREMEN1, CD3D, CSMD2, PPIL6, DRC10, NAPSA, ZNF540, SPTB, UBE2E1, COL3A1, PCDHB4, SAMD3, SMARCC2, DLC1, PRMT2IP, SSU72L3, PRRC2A, DCBLD2, CEPT1, FUS, MYCBP2, UNC50, MTSS2, GHR, WDR25, SLC4A7, GLMN, HYDIN, CELA3B, FAM151B, GTF3C1, DAP3, SAR1B, CSPG5, KMT2A, DROSHA, OR51T1, ARAP2, OR2T3, SGCD, ABTB3, EIF3A, RNF41, SEC61A1, OR8G5, BLTP3A, MYO18A, CATSPERT, ZNF560, TCOF1, MARCHF6, NFATC2, TJP2, TMIGD1, NOTCH3, CPNE5, PIK3C3, SETD1A, GTF2IRD2, CA11, EZHIP, KLF1, GABRE, CCAR1, HDX, ZNF735, SKA3, TAS2R46, EIF4B, INVS, PPM1L, OR1E1, RPA1, KPNA2, TPPP2, PRG4, HTT, SAMD11, ARID1A, ARHGAP10, SHPRH, RASGRP4, DDX54, NOTCH1, USP7, LIPT2, ANKRD18A, ASPM, PCDHB5, BSND, SCYL3, PABPC1, CSMD3, UGT2B11, MT-CO1, BSN, GRM3, CFAP47, RTF2, SLC25A5, HDHD5, EIF4G2, XRN2, SPSB4, CCDC88A, KRT6B, PNMA6A, BPIFC, PROKR2, EFCC1, ADGRV1, LSAMP, ZNF184, BCL2L10, RSBN1, B3GNT4, ZNF700, PLXNB2, DDX60L, TBC1D3L, FECH, DAB2IP, C12orf57, KIR2DL4, CPT1C, OR13C5, DCAF8L2, TTC4, CCR7, DEPDC5, ALPL, DHX36, ADAMTSL1, CRYBA4, HMCN1, NEFH, YOD1, TAP1, HAGH, NANP, ADGRL4, MT-ND5, RTTN, HIPK2, NCKAP1, KPNA6, SPDYE3, CCDC102B, MUC4, ZNF75D, ELAVL4, KAT2B, CSRP3, HSPA9, NCOR1, PROZ, PI4KA, PSG6, ALDH1L2, UMOD, RBM45, NAALADL1, SLC2A13, ALDH7A1, WNK2, PRRG2, ANAPC13, VPS8, DACH2, DNM1, KIRREL1, MAGEB6, MAP6, MS4A10, FAM3C, WDFY4, ARSB, OGFR, DRC12, FLNC, PDCD1LG2, CNOT6L, NT5C2, NDST2, PRX, POPDC2, ZP2, HEATR9, BMPER, TRIM29, RPS6KA5, SLC22A23, ZNF652, DSPP, FBXW7, CIRBP, CDH2, RAD50, NUTM2E, LRRC8E, VPS13C, KDM6A, DNAJC22, TPO, RBL1, ABCC4, PER1, MAP1S, HMGB2, NEB, NEIL3, DAXX, ITGA5, SREK1, NRP1, SHKBP1, ZSCAN29, CCDC74B, CEP128, MAST4, ACACB, AHNAK2, UBR5, TRAPPC8, B2M, TDRD6, TIMM10, CGNL1, DNAJC1, IGSF1, RTN2, SLC17A1, SCN1A, HHLA1, MBTD1, POU2F1, NPRL3, MLYCD, SRD5A1, GUCY2C, TP53, TAS2R20, SLC39A14, ZBTB1, KCNJ13, INTS14, CREBBP, KIAA1549, CUL9, SLC25A13, MMP9, PIK3CA, EYA2, PTPRK, ASPA, LSM1, PIP5K1C, OR2A2, CPLX4, GAL3ST4, ZNF564, RABL6, KRT25, STXBP2, ERMAP, ADAMTS16, NBEAL2, SLC39A12, RELA, ZAN, AK7, BAZ2B, COL6A5, CLEC4G, REST, FAM234B, ETF1, POLK, HMGB1, PGM2, BRD10, VEGFC, TTLL8, RPL18, ANKRD36B, TMC5, SMARCA2, STRAP, CDH17, RPS12, PLAGL1, SACM1L, ST18, MUC22, CITED4, SIGLEC5, SBF1, SMARCC1, MYO18B, OR2T12, HNRNPK, DNAI3, DYSF, SNAPC5, ASGR2, CNIH4, ERC1, PCDHA9, MAP4K4, HSD3B2, ZNF365, CCDC34, MAGI3, MYH9, MUTYH, SNAP91, MYBPC1, GOLGB1, TLR4, PHIP, PTPRD, SMAD4, IFT88, LMOD1, ALOX12B, DYRK1A, ENDOG, TIMM44, PIGM, RARG, DPH2, CACUL1, NWD2, UNC79, HTATSF1, PPP1R9A, CACNB1, DTHD1, ORC2, STX3, SERPINA12, TMEM70, A4GALT, IGSF3, NFYC, PTGFR, PIK3AP1, HOXA1, PRKDC, KLHL11, KDM6B, SNRK, MT-ATP6, CSRNP2, BCLAF1, PPP1R15A, HAS2, CARMIL2, EBF4, ENPP3, CERS5, PRSS54, GOLGA8M, HCAR1, SPEF2, CACHD1, EP400, GOLGA2, MMP12, TK2, KIAA0586, BRWD1, ATP2B3, HSPA4, HLA-B, GSDME, PDE6A, PCDHB16, DPP8, ZNF804A, METTL9, RERE, OR6S1, FAP, WWOX, AGRN, ITGA11, SLC5A8, FBXO25, ARHGEF5, B4GAT1, ESYT1, MDM2, DOP1B, ST7, CATSPERE, VCAM1, OSCP1, DACT2, IGF2R, CAMSAP1, SLCO1C1, ZNF318, LAMA1, HIP1R, ASCC3, CCDC87, USF3, EMC4, SRPX2, PON1, ICAM3, TMED3, ADAMTS10, CLRN3, VPS13D, NIN, USP15, PNPLA8, POTEC, ABCC10, FBXO11, PDZRN4, ICE1, PPFIBP2, LYPD6B, PTPN12, TRRAP, CPNE8, GEN1, TYW2, TNFAIP3, RAB3GAP2, TLE6, SLC16A4, TFAP2D, SESN2, UGT1A6, FCRL4, ANKRD55, CASQ2, COL1A2, USP8, ZC3H14, CRELD1, LRIG1, PARP9, UROC1, PGPEP1, RIMS1, PTPRS, HDAC8, ZDHHC11B, THBS2, ZNF608, LAS1L, ZNF268, IKBKE, GGA2, FANCD2, RASAL2, FOXJ2, HIC2, CELF4, NELL2, PPEF2, PPP1R1A, HLA-A, RPGRIP1, OR2M4, LRRC43, ATAD3B, TRPM5, ADAMTS9, CENPF, FCGBP, FIP1L1, PDHX, PKHD1L1, DOCK7, LEPR, DNAH3, PDSS2, KRT19, NACA, GLIS3, CYP2D6, KCNJ14, ELF4, TNRC18, CYP39A1, SLC2A2, ASXL1, CEP164, KIF21A, CD163L1, FRK, SHOC1, ISOC2, ATP7B, MVP, ECHS1, SF3B1, GBP6, ABHD17C, ID2, ITIH2, PERP, PRH2, DNAH8, C5, TMEM185B, TRIM77, ZNF292, TMEM132D, RPL38, ANHX, DMP1, CCDC18, TEX14, CLMN, SEC61A2, GIGYF2, ANKRD31, HNF4G, UBE2F, PAX4, SLC7A9, BRINP3, HHLA2, HCFC2, SQSTM1, RABGGTB, MDN1, ZNF622, GRIN3B, TINF2, CTHRC1, LRRCC1, C1orf167, CYP4F2, PTEN, TRAF3IP3, ACOX1, GOLGA8S, TRMT112, CFAP74, LRTM3, TPCN2, PCSK5, ATF2, HNRNPA1, GALNT6, GTF3C2, OXR1, SKAP2, ZNF814, OR6B2, TLN2, OR52K1, PRSS2, ITPRID1, MED15, WDR1, SPIRE1, BTBD7, FLG, SLC26A3, LPIN3, GHRHR, HTR1B, SEC24C, LRP1B, CEP57, EDRF1, COL24A1, VEGFD, TEX10, PDE4DIP, MARCHF4, TERB1, OGDHL, EHMT2, NYAP2, AP3B1, CATSPER1, TAS2R30, DLX6, OR6N1, TNPO2, PELP1, HCFC1R1, INO80C, RELN, ALG10, ZMYND8, SFXN4, CDKN3, CADPS, ANKRD18B, FBXW10B, LTN1, FTHL17, JAML, ADGRD1, WDR24, RAB6A, TANC1, DOT1L, ALOXE3, OCA2, SPATA6L, RFX5, TTLL4, CLCN1, HOXD13, FLI1, GAS2L1, ITGA1, FBN2, MEMO1, TSSK4, RNF10, NBAS, GNAQ, MKRN1, AMBRA1, UPF1, AKNAD1, TECRL, SEC31A, NCAPG2, ADAMTS12, RELB, OR2L3, MUC7, KLF4, RNF148, PXN, PLCG2, SCUBE2, FOXI1, ZXDB, MAD1L1, ARHGAP44, KMT2B, GRB10, TESPA1, PCDHGA4, LRRK2, FARSA, HDAC4, GPR15LG, FOXI3, CTSK, TRIM4, TOP1, ITPR2, PTGDR, SSRP1, KLC3, NRCAM, ZEB1, CPA1, SYVN1, OR8B3, FMN2, ZBTB12, ZNF805, TEP1, OCEL1, OSTC, ANAPC2, C6orf58, ZHX3, RUNX1, OR10G4, DNAI7, SRRM2, NFS1, RBM14, RASA2, RYR2, TACR2, SMARCA4, CEP44, DLAT, MAP3K2, PTP4A1, LPA, NF1, DNER, ARMC9, CEP250, PTPRC, LTB4R2, FRAS1, RPL5, OR2L13, FGFR2, CCDC146, CNOT1, GABRB2, TSEN34, PABPC3, TOR1B, OR1L4, LPIN1, SLC19A2, COL4A5, PLEKHA7, NBN, HDAC10, CABIN1, FSIP2, OR10AG1, TRPM3, VPS16, HADHB, KIF2C, TPP1, MPZ, APOBEC3G, ACOT9, NBEAL1, SDHA, SYBU, MYBBP1A, VIL1, ATP11B, HOXA7, CPB1, MGAM, LOXHD1, GLUL, MGST1, HSPA2, PRDM11, PAX3, ESRRB, HAX1, TBC1D3B, CCDC22, COX6B2, PCNX2, PCDH9, ANKRD35, PBRM1, PRSS37, WNK1, TASOR2, CDH10, PNKP, ABL2, CPAMD8, ZNF625, EIF3H, GRID2, SYNE1, LILRB1, SCARA3, KHDRBS2, KMT2D, KIAA1143, RPS6KA6, ZNF223, CDKN1B, CASP6, ZNF300, PEX14, GFI1B, ZKSCAN5, PNISR, NDST4, CENPL, CHCHD6, GHDC, PDE1C, DAB2, PCLO, ACKR1, CHPF2, MYCL, SLC12A9, NCOA1, CRLF2, CNST, ANKRD20A1, SPAG17, DCHS2, MST1, MTR, RAB32, WWP1, DNMT3B, MUC16, SLC52A3, MAP3K5, SRCAP, NEXN, CIZ1, CCDC158, YEATS2, TSC2, ZFAT, NCSTN, AMHR2, SLX4, KLHL22, ZNF263, DNAH11, ALLC, UBR1, DTX2, SORD, GCFC2, SNRPB, IPO4, EID3, XKR5, TBC1D31, IFT80, PPOX, KCNB2, ZFPM2, APEX2, ELANE, HIVEP1, HPF1, HERC1, WAPL, CNTNAP3, KLF10, FAT2, DDX11, DYNLT2B, MYH10, THBS1, CUTC, DNAH10, BMPR1A, ELN, PEG3, SKIC2, PHKG1, DNAH5, HRNR, LMO7, OR52J3, ATG2A, PRDM5, ZNFX1, GSN, TTN, ZBBX, ARMCX1, GRIP1, DPM1, KDM1B, ZC3HAV1, CSMD1, ZNF277, PCDH11Y, DQX1, NXPH1, PIGL, VPS13B, NSD1, CDH18, SYT7, RNF6, RNF213, P3H2, CEP192, EIF2AK1, TXK, POU2F3, VARS2, GALNT13, CASP8, ZNF655, SPAG9, LAMA2, AP2A2, ZPBP, UTRN, AP4E1, ADARB1, LMBRD1, LACRT, TAS2R60, MUC12, CDC27, SERPINA10, ECH1, GARRE1, EME1, PPP1R3C, TLN1, ACSM2B, S100A4, SPOUT1, ICOS, TXNL4B, OSBPL2, TMEM147, ROCK1, RAET1G, ANK3, PPP6C, CSNK2A1, COL11A1, PAPPA, LAMB4, SLC17A3, SIRPA, AICDA, EYS, CHD4, EPB41L2, TRIM66, OSMR, MYO9A, COG2, RTL4, PRPF8, IGF1R, CRYBG3, NFKBIZ, MORC3, BAG1, CRB1, JARID2, TERB2, SEC24B, KCNK5, FANCC, BRCA1, IL22, KIF23, NXF1, TET1, FAM184B, PCDHB2, SGSM3, AUTS2, SLC35G4, KRT37, PDGFRB, MYH7, TPST1, PAQR4, DSC3, PLEKHG2, NID2, POLM, PIK3CG, TRHDE, SYNJ2, EPB41, PRR14L, PIP4K2A, ZNF266, SPEN, SPACA4, TLL2, CCT4, NLRP8, MUC21, TNIK, CREB5, OR2A7, RNF13, CWC15, DNAAF10, KMT2C, DMXL1, CPSF4L, CALCOCO2, CCSER1, SEH1L, NKAPL, SFMBT1, BHLHE23, F8A1, DTNA, PPP2R5C, BHLHE22, OR8U1, FANCI, ADAMTS2, SUFU, ERICH3, SGO1, ZFYVE27, LRRC7, PLEKHA4, ATP6V0A4, RANBP2, DNHD1, SRC, INPP5A, STAG1, OR9G1, FLG2, KIR2DL3, ZSCAN9, DUSP8, WDR87, MNT, LRRIQ1, RPTN, RAI1, CPD, EVC, PPP1R2, ETFA, TRAPPC9, TESK1, TSNAXIP1, MSL3, ANKRD36C, PIK3C2B, PROS1, ACTC1, DNAH14, OR52R1, ZNF415, SHARPIN, ADORA2B, ANKZF1, WDR89, ARHGEF16, CDO1, ZNF461, HCAR2, DNAJC13, LRRC66, NLRP5, PTPRQ, BRD7, NPHP1, MUC5B, MRPS30, AGTPBP1, CTPS1, OR8H1, GSAP, ZNF572, SREBF2, FANCG, POLQ, PLD2, MTG1, SRI, ZNF891, NEMF, TRMT1L, HOXA6, CKMT1A, UNG, RIF1, GLUD1, NCOA7, KIF5A, CCT8L2, IK, NUP214, KLHL29, KAT6A, GK5, TAF3, ADD2, CDT1, ZXDC, CHEK2, GPRC5A, SLCO4C1, RPS6KA3, IRF6, CHST9, CCDC149, ZYG11B, PPFIA2, HACE1, JAK3, ATRNL1, CHD3, RALGAPA2, PCYOX1L, MPEG1, TSPAN4, RASA1, MIA2, ISYNA1, OR4C5, KICS2, ASPHD1, GOLGA8R, ARL14EP, LRP1, USP44, CUEDC2, OR4K1, LY9, ARHGEF38, EPHA7, ALDH6A1, KCTD3, ADCY10, ATP6AP1, ZNF24, PDGFRL, DNAI4, CXXC1, SSTR2, CCDC7, MUS81, H2AC11, WDR53, ELAVL2, PRTG, SLC28A2, MACF1, TMPO, SEMA4A, ZNF425, OR11H12, C9orf72, LGALS1, ZBTB3, CALCRL, ATRX, GSTM4, KRT75, BTG3, KCNH1, SLC6A13, DSCAML1, CDH22, CKAP2L, ZNF91, ANO8, ABCA1, DMC1, ZNF492, SKP2, ADPRS, OR10R2, GSTT2B, C10orf67, FAM47C, DHH, BPIFB3, SMC1B, PAX9, PSME3, AP2B1, GTF2IRD2B, TGFBI, BRWD3, KCNA2, RFPL3, ANXA4, WDFY3, SPTLC3, KCNU1, DCDC1, LBR, PNPO, PORCN, SPATA4, AKAP13, AGAP6, POLR1H, MAP3K19, NT5DC3, HLA-DRB1, TEC, PHOX2B, MARK2, HSPA8, SGSM1
Column: 41467_2021_23379_MOESM7_ESM.xlsx-Supplementary_Data_3a-Unnamed_2; 41467_2021_23379_MOESM7_ESM.xlsx-Supplementary_Data_3a-Unnamed_61
Caption: study the genomic landscape of NPC subtypes. A total of 2662 somatic mutations including 2**3**  Supplementary Data 3

Paper: PMC8144567 (part 1 of 5)
